Source: Rummagene, which extracts columns of genes from supplementary tables. Genes are given as human symbols even where the study used another organism, and not in the table's order.

Genes (302): RACK1, ABITRAM, YTHDF2, DEPP1, TAPBPL, RMND1, PAPOLG, EVL, DLD, GRPEL2, ECE1, IRAK3, TSG101, HDDC2, DUSP6, CD8B, ADRA1B, ECI2, MRPS9, PHLDA1, ELAPOR1, RTP3, FOXA1, RABGAP1L, NINJ2, TMC1, HEXB, PECR, ECE2, ACVR1B, RNF139, NDUFS5, GSAP, GPR75, HSPB9, SIPA1, LTBR, MICU3, ITGA6, ACOT7, DNAH12, ADAMTS6, ZNF768, PLS3, MRC2, MFHAS1, TLCD3A, CDC37, ARL13B, ELOVL7, PLA2G7, ABCC4, GRIA1, MRPL46, RAB31, CCT8L2, C1orf159, LPIN2, SPRY4, HMMR, COL6A3, NBPF4, PTPN6, SMAD3, PIK3C2A, PAG1, BLM, KDM3A, PIK3IP1, CRYZ, SLC22A5, TUT1, NDUFAF1, FKBP15, PYM1, RAD51, GNPDA1, LUC7L2, GPCPD1, CHEK1, TBC1D1, PRNP, GADD45B, RCSD1, ICE2, RPL4, RGS10, MNAT1, BPNT1, DPP3, KRIT1, C16orf96, SLC35E2B, LTC4S, MAPRE3, CARD11, USP15, SMAD7, HECW2, NAV3, TNFRSF18, ARID4B, IL3RA, STMN2, LMAN2, EMC1, ATP8B4, TRPA1, HEPACAM2, SEMA6C, SLC8B1, SAMD4A, MINDY1, RORA, GGT5, OPRPN, GABRG1, SLC25A33, CDHR3, REEP5, CASP1, SLC6A18, NDRG1, AP2A2, SDC3, NTS, QNG1, EPHX1, DLX1, UBE2L3, DRG1, ANGEL2, STAT4, NDUFAF2, WARS2, USP49, HNRNPH1, SERPINC1, SLC4A4, SP140, RGMB, DHRS2, KTI12, ZNF776, ACSS1, MYO1A, AP5S1, G3BP2, SKI, TK1, SERTAD1, RSPH1, C5orf15, TCTN3, CASP3, HOGA1, CD72, FAH, CRTC3, GRAP2, KARS1, CREBRF, RASA1, CD24, NOC2L, HSP90B1, HSPBAP1, CGAS, STXBP4, VPS13A, CRYBA2, CDK19, PDK3, TMEM170A, F13A1, CLCN5, PTK2, PTPRJ, TTBK2, SPATA17, GPX4, PRDM1, TRIM31, SUPT20H, MPV17, SYPL1, CHMP4B, LMLN, VAT1, STN1, B3GNT2, ECSIT, COQ7, VEZT, CSNK1E, ELL2, CBR1, STAG3, CEP72, ZFP2, DLG1, ACO1, NAB1, PMP22, CXCL14, YWHAZ, CHMP2A, SERTAD3, SAMSN1, TFDP1, CDCA7L, KAT2B, MMAB, TMEM196, DYNLL1, GTPBP4, PCGF5, ATP1B1, ZBTB2, CALM3, FOXO3, DLL3, UBA2, CDC14A, SIRT1, TFDP2, H2AC8, ILRUN, PSMF1, NINJ1, FANK1, CD40LG, MED15, INPP5B, IKZF3, TMPO, SSBP2, ALDOC, GID8, HDAC5, RPL28, TTC38, NAPSA, AP2S1, CERS2, INTS3, PIM1, MACROD1, CDC37L1, INHA, DPPA5, HIRIP3, GALNS, MRPL18, C1orf185, REEP3, CEP350, CYP3A7, IFT70A, MRPL20, PSME2, ACOX1, IQCE, SELENOM, FBXO32, OSTC, NR4A1, RNF115, SPNS1, SLC46A3, TMEM223, TFAP2D, ZFPM2, NUDT21, NFU1, FHL2, NVL, MYO3B, CIAO2B, CERS6, NSUN4, SNX25, FKBP1B, MRC1, GNAQ, PIAS3, C3AR1, UVRAG, SRP9, VAC14, FAS, SLC39A14, KAT6B, SLC30A4, SFMBT2, MRPS12, DEDD, KCNH1, ARMCX2, SLC10A4, NFIL3, THBS4
Column: 41467_2021_22975_MOESM7_ESM.xlsx-4_Genesets_used-Unnamed_146
Caption: the core eTreg cell genes, including BATF, CCND2, CCR8, TNFRSF18, and VDR, (Supplementary Data **4**)  Supplementary Data 4

Genes (298): SMIM3, MYO1F, REEP5, HNRNPH3, PSME2, INPP5A, ZCCHC18, PAM, DISP2, CSF1R, TMEM9B, IL27RA, SMNDC1, KCNIP2, DOCK1, SULT1A1, TMEM184C, CD46, PPIL2, DNAH17, ASB17, CA5B, NDST2, GPRC5B, FKBP3, KRTAP19-1, LRP6, NCOA7, ST6GAL1, CEMIP, IFIT5, CISH, KDSR, HGF, JUNB, SKA3, IRF4, CDK7, ITGAE, TUB, ABTB1, RNPEP, PCNX1, TTC9C, URB2, ZC3H6, TACC3, PSMC4, EEF1D, NAP1L4, SARAF, NHP2, HYAL1, PHLDA1, DAPK2, MACIR, SLC67A1, SHB, SYNPO, FAM111B, PSMA5, RPL9, ZNF671, ZFAT, PLCE1, DUSP22, ZNF224, KLF14, GPR18, BCL2L13, NDUFB2, BTRC, FABP1, HTR6, RASGEF1A, PINK1, CHD8, TMEM229B, RTP1, GMIP, HPCAL4, LEMD1, REL, SPRED3, HRH3, MRPL49, FABP4, PEX2, TMEM59, EIF3K, FAM114A1, INF2, GUCD1, DNAJB14, HLF, BMP2, RNF111, NLE1, FNBP4, HAPSTR1, EOMES, HYAL3, POU6F1, LY86, USP46, SEMA4A, PLA2G4A, ARR3, TMEM218, RHOV, CD81, RPS13, POLE3, ZBTB20, HERPUD1, S1PR2, UQCC2, SFI1, SCN8A, ID2, PDCD1, FBXO22, RGL4, ANGPTL4, C19orf38, ART3, SMC6, CD9, PRDX4, GAN, RTKN, DNM1L, SUCLG2, KSR2, MED13L, APOL3, SPOCK1, UNC13D, TIPARP, SMCO4, TOM1, TEX2, SLC36A4, OCIAD2, SOCS6, RFK, JPT1, TFIP11, NRP1, SH2B3, PLP2, IMMP1L, IL2RB, GBP2, TENT4B, ATOSB, LRP12, ATP1B1, XBP1, FBXW4, ZBTB1, ATP5MC1, SYVN1, GATD3, SMPD4, CEP76, PRKCG, COP1, SPMIP5, NACC2, HNRNPA1, NEMF, HAUS8, PTGER4, THEM4, IRF2BPL, ALCAM, MARS2, RRM1, PDK1, NR4A3, TNIP1, PDGFC, SETD1A, MAP3K8, ZBTB25, FSAF1, LIF, STK16, CTSW, ACADVL, MID1, TBC1D32, P3H4, NDUFV1, ZBTB37, DCK, GLA, SREBF2, DGKA, PIP4K2A, SELENON, ZNF418, FOXN3, MINK1, GALNT9, ZNF81, TTC4, CCDC137, GPR55, ELL2, ANGPTL2, SSX2IP, CLDN11, DLX1, SAMSN1, ITM2A, MADD, SLC75A1, GABRP, CDK18, TMEM225, SIX1, CWC27, MAPK1IP1L, LCE1B, RAB9A, GEN1, DHRS7, CFLAR, TNFSF14, MTMR12, CHCT1, CMPK2, CAST, LRP11, GNG3, CBLC, NEU3, BTF3, KIF14, CPB1, CORO1A, EVX1, RUNX2, ZFP36L2, FGL2, METTL24, NFKBIA, PPT1, DPP4, TMEM41B, SLC30A2, CASP10, C19orf53, PIK3CG, ZNF408, RAB8B, ALKBH6, CHCHD4, EVI2A, PDZRN3, JADE3, CACNA1D, MID1IP1, LSS, AARSD1, CD209, BRAP, CILP2, POLR1A, VRK1, TIAM2, USP27X, HSPA13, UNK, SLC25A36, PEX19, TRAM2, CREB3L2, WWP1, STX1A, LRR1, NDFIP2, MPST, GPR108, TUBB2A, UBL3, TSPAN3, DPPA3, LTA, GFI1, MARCKSL1, PHF20L1, KCTD16, WT1, CREBRF, MARVELD2
Column: 41467_2021_22975_MOESM7_ESM.xlsx-4_Genesets_used-Unnamed_147
Caption: the core eTreg cell genes, including BATF, CCND2, CCR8, TNFRSF18, and VDR, (Supplementary Data **4**)  Supplementary Data 4

Genes (300): S100P, NRBP1, EFNB1, GPM6B, KYAT1, CGREF1, DUOX1, SERPINB9, APOE, VLDLR, RABGAP1L, ANXA6, LUC7L2, MYRIP, CTSB, DNAJC28, PHF3, CFAP47, DUSP8, NEUROG3, DNASE1L2, CDC7, TRPM1, PLCL1, IMPDH2, RYR1, MADD, TNFRSF21, CUL7, CREM, KCNJ4, RPL13, ARL3, TENT4B, NIPSNAP2, AOC2, NUPR1, PIGN, PLAC9, AIM2, TCIRG1, CASP4, SP2, GIMAP4, PCDH7, RANBP10, CCNDBP1, MAB21L2, ADCY3, GAS7, RAB3IL1, PTPRC, NAALADL2, NTN4, NUP155, RABGGTB, MRTO4, MBD1, API5, ADAMTS18, PRKAG1, H2BC13, EZH1, NR2F6, GUK1, NAGA, BNIP2, DNPH1, ANKRD6, PDE7A, CEP152, PWP2, BEX1, EIF3F, NT5M, NOD1, SART3, GNPDA2, HARS1, NCBP1, TCF7, GART, CDCA8, TM2D3, SEC14L2, SKA1, MFAP5, SET, SERPINB10, IL33, RHOB, SLC2A3, KANK1, TRPC5OS, DKK4, ZNF277, KBTBD7, NOPCHAP1, TAOK3, NAA16, PGAP2, TES, LIMA1, FAS, ALMS1, ANKRD40, CDC42EP3, LDHA, ARPC1A, ZNF80, MEF2C, ZDHHC23, C2CD5, PDGFC, PLEKHA2, ISG15, METTL2B, KRT16, SH2B2, KRT222, CIART, MCM7, PARP1, NAPB, HEMK1, CUX1, MAP3K1, KRTAP2-4, RAB20, MEOX2, BHLHE22, CIDEB, ZNF84, RPL26L1, SHANK2, USP36, GBP4, NAV2, PLCL2, PSMA5, ARFIP1, CCDC71L, SLC22A1, MYC, LRWD1, ALDH1A2, DONSON, GASK1B, MAP3K8, COQ10B, GGNBP2, PXMP4, SLC27A1, STMN4, WNT3A, AGTRAP, LY96, DPH5, MITD1, ATP5F1E, ADAT1, TLR2, IL2RB, HK2, ADGRA2, ST8SIA5, BLTP3B, EPB41L5, TRANK1, TMEM91, B4GALT1, OSTF1, PTGFRN, NCAPH, DEF8, PDLIM1, RCOR2, LSM2, DMBX1, PRKX, FRMD8, PHC3, HLA-DQA1, SULT4A1, SPIRE2, GSX2, RPS7, TIGIT, CD274, SNAI3, ADRB2, SLC39A7, CAMKK1, STAR, SUV39H2, BCOR, AIMP2, COPS8, RAD54L2, DAPL1, DSTN, GLRX, ADAMTS9, TGFBR2, CEP43, ZBTB35, HMOX1, COL4A2, CPPED1, RABGAP1, UGT2B4, ITGB8, GET1, KCNN4, SEC24A, TWNK, DDR2, OSBPL8, CHMP4B, MORN3, RSPH10B2, LAGE3, ESYT1, MAP3K20, CCDC70, IK, HERC3, SAE1, XRN1, PSMD14, DTD2, DCX, RPLP2, TBC1D12, CXCR6, CCDC122, TRAF3IP2, SLC12A6, SELL, ARHGAP15, SAMD12, EXOC2, VCL, MTAP, CEACAM4, C8orf58, AKR7A2, RRM1, ARHGAP19, ADAP1, SURF1, STK39, SESN1, MICAL2, CD164, ACOT9, RAB2B, CDC42BPA, DENND5A, MARCHF3, LYST, N4BP2L2, MYO15B, KIF15, HNRNPA3, LARP1, SURF4, CALCRL, PARD6G, DCTN2, EPRS1, PDE1C, LDLR, FBXL3, LAMTOR1, H2AC15, CDC27, MYL4, HMGCS1, FEZ2, SLC25A47, SEL1L3, MX2, EREG, CFAP69, KAT6A, AKAP1, DCLRE1A, RTL10, SNX13, ADGRG1, HEPACAM, LPXN, TCF3, ADAM15, SLC46A2, NARS2, YAP1, STARD5, CDR2
Column: 41467_2021_22975_MOESM7_ESM.xlsx-4_Genesets_used-Unnamed_148
Caption: the core eTreg cell genes, including BATF, CCND2, CCR8, TNFRSF18, and VDR, (Supplementary Data **4**)  Supplementary Data 4

Genes (302): CHMP4B, H2BC21, CDH23, MCM2, ADD1, VAX2, ZRANB1, TSC22D3, TNFRSF1A, SMPDL3A, CD300LF, MGAT4A, CCL4, GOT2, BCAT1, EIF2AK3, ALG14, LARGE1, OVGP1, ATMIN, BRWD3, SDF2L1, SLC16A5, CYP2E1, CCT3, NUB1, CALHM2, RNF123, ELL2, SEC14L2, RTP1, TLR1, AQP12A, RHOT2, PYHIN1, DENND11, RIOX1, PCDHB14, NLGN2, BAG2, ARHGEF3, LCN2, SIRT2, C1GALT1, IDH1, RGS10, PHF11, TP53INP2, PIK3C3, URB2, VN1R1, CLDN3, SERINC2, NOD1, DSCC1, SP100, AGGF1, MANBA, RAPH1, DUSP5, TMEM273, SNTB2, ZC3H10, SNAP47, PSMG1, UVSSA, CPZ, MAP2K3, SWSAP1, MTFR2, CTSL, TMPRSS3, SPRY2, SEC11C, HMGN3, SLC25A36, GNA12, PRDM10, NCF4, ENAM, BBS9, ZNF703, KCNN3, ZNF844, EFCAB3, TMEM168, HLA-DRB1, RDM1, ARRB2, S100A11, ZNF460, CLYBL, IER3, CXCL3, KLRC2, ERO1B, DNTTIP1, ZFTA, PFKFB3, ZBTB7B, BRF2, ABCA1, SMC4, IRAK1BP1, ID2, MTFMT, MBNL1, IKZF4, PKP4, RSPH1, DNAI1, GEM, RAP1B, PXYLP1, CCNF, SEMA3B, CEACAM5, TRIM40, PDXK, AQP3, LRRC59, ATG5, TMEM186, SAP30BP, ZFYVE1, IL15, NME4, CTRL, DMC1, ZNF79, MORN1, FAM47A, AKR1D1, IKZF3, PCED1B, ERGIC3, ZNF277, CCN1, MPC2, GPALPP1, MAD2L1, PTCH1, SANBR, MYBL1, TSC22D2, ARSB, ITPR1, ELK3, LXN, WDR55, UNKL, SGO1, POLK, B2M, RTCB, TNFSF9, MBNL3, ESR1, TRIM47, CAD, MUCL3, ERG28, CD84, MCF2L, KRTAP6-3, CHTF18, SCYL1, SAP30L, GEN1, AREG, PPP1R15A, HEPHL1, NEDD8, LMTK1, SLC7A4, IGLL1, RNF32, RNGTT, HK2, CENPE, PLEC, GNAS, TRAT1, LTK, FAM53B, SGSM2, GADD45B, MELK, NCKAP5L, SLC38A6, UCP2, BCAN, GPS1, EIF2S1, SERAC1, TOR1B, C1orf54, AKNAD1, NAXE, PHTF1, LEPROTL1, HOMER2, MT2A, KRI1, FMNL3, CXCL10, RFC2, AURKB, POM121, TRAF4, RAPSN, NLRX1, NUDT15, AIMP2, BCAP29, TGIF1, RFC5, PMAIP1, BIN1, MFAP5, TCEA2, PGAP1, ROS1, PKNOX1, RTP4, LAPTM5, DAG1, C19orf38, POLR2C, RNASEH2B, CH25H, NHP2, OAS2, SELENOH, GPR150, PDE2A, RTF1, FERMT2, CDC42EP4, GLCCI1, LMAN1, ADHFE1, MRPL4, DNM3, SELP, OR13J1, FAM111B, RASSF2, HFE, STAT3, MYH3, ALG5, GZMM, MXD3, SLC16A11, IL3RA, PLXDC2, CACNA1D, WWC2, CDCA4, KIFC2, ANAPC10, DNAH17, H3C11, KLHDC7B, PHLDA1, WRAP73, CNDP2, SRP19, ZYX, VPS54, CCR10, CBX6, PHF20, ZBTB42, IL18, XKR5, COX8A, CXXC5, CNOT2, FAM234B, GTF2A2, IGF2BP3, NTRK2, ARHGAP31, TPI1, GRAP, MFSD8, MAPK4, POC1B, ACTN1, MTCH2, PMPCA, RAC2, MRPL41, GSTT2, NAA50, FBXL3, BRD9, RGS19, JSRP1, SLC25A11
Column: 41467_2021_22975_MOESM7_ESM.xlsx-4_Genesets_used-Unnamed_149
Caption: the core eTreg cell genes, including BATF, CCND2, CCR8, TNFRSF18, and VDR, (Supplementary Data **4**)  Supplementary Data 4

Genes (300): TMEM139, SLC22A17, RBM8A, SH2D5, NGF, TGFB1I1, CCR8, NFATC2, WNT1, MRPL46, CMTM8, RELN, FGF9, ADPRM, CCDC39, SNX31, TMEM64, ARHGAP1, PGF, MAP3K8, PAICS, KIF11, EXD1, MEX3A, NDUFS3, HGH1, CD38, IL6R, CDC37L1, PLEC, FAM181B, JMJD8, CUX1, PRC1, DYNC1LI1, PRNP, B4GALT4, HSPBP1, MATN4, ABHD15, ZBTB2, OGFRL1, H2BC21, LAPTM4B, RACGAP1, SLC25A23, BCAP31, SLC15A3, ATE1, CLSTN2, TBXA2R, PRODH, USP28, RMDN2, HLA-DMB, NSMAF, STMN2, CYP4Z1, HEMGN, BIN1, TMEM231, SOCS1, CD200R1L, TCF4, ZDHHC9, GUCD1, ADAM9, OFD1, UBE2E2, ACSBG1, UTP14A, SLC25A17, SYAP1, TNFSF10, CCDC25, RNF19A, SORT1, NCALD, CAPNS2, NDRG1, CD44, PAM, TMTC2, PYGL, ZNF580, RNASEL, LPAR6, PIEZO1, NKAIN2, POLA1, S100A13, AKNA, ZPBP2, RASA1, TMEM212, ICAM1, DHX40, LRRC37A2, PLRG1, LIF, DOC2A, DPYS, MRGPRF, SHMT2, GOT1, CEBPD, CLEC4D, SLC4A1, EME1, S100G, HNRNPU, ZSWIM5, SH3GL3, UBE2D3, LSM12, CKAP5, TASP1, GBP4, ARSK, POLG, CDCA5, DAPK1, KDELR1, SLC25A6, TMEM135, HSPH1, RTN4, ARB2A, PIGA, P4HA2, PDE4D, SAMD9L, PTGER4, TNFRSF13B, TMEM50A, RRAD, CLCN2, HGF, BLOC1S6, ADAMTS2, ATP5F1A, GSTO1, SOCS5, MICALL2, MAN1C1, PRKAB2, NUPR1, FGR, BUB1B, CLCN3, RRM1, EMP3, SGO2, MIS18BP1, RNF13, LIMK1, PITPNM1, NEDD4L, DLGAP3, IL2RA, GRHL1, BTLA, USP3, LAT, SERPINE2, TADA1, MAN2B2, RCN3, PTP4A2, NOMO1, TUBB2B, ARHGEF9, SAMD3, GBGT1, OTUD3, ADAM17, SPRY2, TLR6, NLE1, PSMD3, GUF1, HOOK2, BACH2, SELENOK, TPGS2, GNMT, ADAM8, BRD1, CST7, TTC19, PTER, CCDC28B, RREB1, PDIK1L, SNTB2, BAALC, CASP8, ANTXR2, FBRS, PRR13, CFAP44, ROCK1, ZNF235, NAB1, VPS26A, RGS16, RASGEF1A, PRPS1, FAM174A, SESN2, HDAC4, PLEKHH1, FANCD2, SLC6A13, GK, GPR173, SEMA4C, RASGRP3, ADAM19, RFC4, GFPT1, TAB2, GABRR3, IDH1, IL10RA, KBTBD3, DCAF11, CCDC88A, SLC61A1, DMXL1, TALDO1, CAV2, VDAC1, HK1, ZFAND4, CYP4V2, IL1R1, DNAJA4, CAPN5, VWA8, CDKN3, SMC4, COL4A4, CDKN1A, MIB1, HEATR1, FGF13, EPB41L1, ENO1, SRP68, CFAP46, TIRAP, CDC45, TNFRSF13C, TFAP4, ATP11C, RPE65, ZNRF1, SERPINB2, TIMM13, PRR14, CCDC177, PPP1R12A, LRRC28, FZD9, CNOT11, PAK6, ZNF280D, OXTR, PTPN6, RMDN3, TSPAN13, NPC2, SAFB, MRPL24, RPL27, NHSL3, CACNB3, UBXN8, KDM7A, PXK, VAV1, KHDC1, OTUB2, SSBP4, EIF3J, IFI30, CEP290, AMIGO2, PPIC, CCL22, VAMP1, CTSZ, SPICE1, SAMSN1, SARDH, TMEM89, CD79B, SAR1A, SKI
Column: 41467_2021_22975_MOESM7_ESM.xlsx-4_Genesets_used-Unnamed_150
Caption: the core eTreg cell genes, including BATF, CCND2, CCR8, TNFRSF18, and VDR, (Supplementary Data **4**)  Supplementary Data 4

Genes (300): TMEM106B, CRYBG1, PPP1R10, RSAD2, ORAI1, RPP25L, BORCS5, TMEFF1, PARD6G, PTGER2, TBC1D4, SIRPB1, SHMT2, ANKRD50, LRRC8C, DET1, MED28, UBE2T, CCDC88C, SDAD1, TXNDC15, CBLB, RAD1, AFP, FRMD6, RAMP3, ACVR1B, GK3, EXOC8, DYNC1LI1, WDFY4, MAGI1, DUS2, PRIM2, SANBR, PXDNL, CCR7, SPAG1, MAL, CTNNBL1, KMO, APLP2, B3GALT5, SMIM3, PDHA1, TNFRSF4, ARMCX2, DOCK2, RING1, ACP1, VAV2, RCAN3, GIT2, SIKE1, RPS18, URB1, PPP1R16B, ACTN4, BCAT2, IL17RB, SLC30A6, FKBP8, PTBP3, ORM2, SPCS3, SF3B1, FAM76B, SIRT2, DOHH, PCMTD2, CENPE, NAP1L1, NBN, NICN1, MAN2B1, CCDC68, UBE2W, TCP11L2, PI4KB, MITF, TSR2, BLOC1S1, ATP8A2, CALU, EIF2AK1, EHD1, LCA5, FNTB, TMEM175, SLCO3A1, CIAPIN1, MAP4K4, FGL2, MYCBP2, SEMA4D, PSMA5, SACK1C, MFN2, PAOX, ZMAT3, CER1, NUP155, FURIN, GRK5, PLCD1, HACD4, BICDL2, GPRIN3, EPHB1, RNF214, SCGB1C1, PRKAR2B, HGH1, SLK, NSUN4, UBE2I, NBR1, DNAJA1, OPTN, STAT3, SLAMF9, MAS1, SPIN1, CDC37, PIP5K1B, TSPAN18, FHAD1, SRPK1, IKBKE, IPO9, GRN, JMJD6, CCDC169, SEMA4A, CIAO2B, POLE2, IFI16, SNX17, SDC4, SLC35F5, GPR171, POFUT3, ANKMY2, LAX1, DYNLL1, SUSD2, GPR107, RPL26L1, EPSTI1, CBFB, CENPF, SOCS2, DMAC2L, EIF2S2, DEPTOR, SAGE1, PRM3, DCP2, FKBP5, MEX3D, TOP3B, KDR, PRXL2A, RIT1, AFF1, PSME3, VPS54, CENPH, AHNAK2, WDFY1, RABAC1, CAMKV, CLEC7A, C1orf21, PTDSS2, TRIM69, MTF1, RFX5, AIMP2, SGO2, MCM10, FTH1, RPL13, HAUS1, SPSB2, CHTF18, GALNT7, RNASEL, GRIA4, PKM, CHIC1, ATXN1, LPCAT1, BCL6B, MFHAS1, JMJD1C, BST2, ADPRH, NXPE3, MATK, PIK3CA, DUS1L, IL33R, REX1BD, TRIB2, STOML1, ZNRF4, KIF3C, AHSG, CASP8, DUSP14, BRCA1, HID1, TSPAN32, SLC14A2, FBXO32, TMBIM6, CYB5R1, TMEM9, CCR8, GART, LDHA, RSPH10B2, DHX29, SYDE1, ITFG1, DCUN1D2, TJP2, GTF2IRD1, ITGAX, S100A4, CDH23, SERPINH1, SLC52A3, PSRC1, PPIL1, EFS, EZH1, EXT1, ANKRD39, LRRC4B, ATP2A2, TIAM1, OTULIN, SCARB2, CFAP410, GASK1B, TMEM181, UNC93B1, THAP1, ENO2, WDR75, ATAD5, ITGB1BP1, SLC30A4, SMPDL3B, STAU2, RPL7L1, POLR2H, THEMIS2, EMID1, TNFSF13, SLPI, HLA-DMA, CDK8, CIBAR1, ELK1, STX1B, ANXA7, STX19, SH3BGRL, ATG14, TEKT3, ENPP1, DPM1, AHNAK, TOPORS, TCHH, SDHAF1, MIB1, PHLDA1, EIF1AX, PML, POC1A, DDX46, ZPBP2, PLIN5, RORA, IFITM3, GMPS, LMAN1, TNFSF10, INPP5B, OSBPL2, HPCAL1, CCR6, GPR26, CMTM6, KLF4, SLC43A1
Column: 41467_2021_22975_MOESM7_ESM.xlsx-4_Genesets_used-Unnamed_151
Caption: the core eTreg cell genes, including BATF, CCND2, CCR8, TNFRSF18, and VDR, (Supplementary Data **4**)  Supplementary Data 4

Genes (292): GABRP, AGO1, ATF4, MMP15, CASC3, LAYN, SNX12, SCML4, RPS20, TATDN3, ACAA1, MRPL15, DCTD, TPGS2, ACSL6, EMC9, GCSAM, MAST3, CCNH, EPHA1, RAB5A, GRHL2, MAD2L1, RTL8C, MSI2, TOP2A, SELL, COQ10A, KCNK6, RAB20, JUP, CNN3, DNAH12, PPP1R15B, ACSBG1, KDM5C, STRN4, ZNF318, ROBO3, ETNK1, NFIC, CASP9, APOBEC3G, KIF20A, KANK2, PIK3IP1, CUTC, TRAP1, RAMP2, S100P, EIF4A3, FFAR2, CTTN, PDPN, KANK3, IL4R, TMEM64, IL7, ULK2, ANKZF1, SAT1, PARP16, NIT1, TM7SF3, CXCR6, SHQ1, CHAF1B, USP14, TCTA, RBM19, TMEM71, CLN5, CHKB, INPPL1, ATP1A3, SPACA4, PGGHG, RNF103, PRR13, PPP2R5C, TSGA10, GNA11, ERP44, PSMB8, DENND2C, CD151, PLEC, MT-ND3, ZNF362, LARS2, IRF7, IRGM, NDUFB8, HHLA1, MED7, KLF7, ALDOB, KDF1, ATP13A2, FN1, MUC2, CRISP1, ACP3, KRT2, RASL11A, PODNL1, ATF5, MED13L, SEMA4D, P4HA2, SGK1, TBC1D5, OPN1SW, ABHD13, NDUFAF5, KRT4, SH2D1A, IGFBP4, FAIM, MRPS22, PARD3B, MCM2, FBRSL1, CDC42SE1, FAM47A, IL10RA, TBXA2R, TSTD2, RPE65, SHE, ITGB7, CLP1, NUDT19, KYNU, OR51E2, NADK, CUL1, HLA-DOA, RHOBTB2, TCL1B, PEX6, SETD6, IL2RB, CEP164, RNF167, CHMP4B, LRIG1, MEGF9, CDK6, CEBPD, CCDC6, LGALS3BP, GPR37L1, DNAJC17, SPC24, CHST2, PLSCR2, NOL9, RECQL4, DCTN2, ATE1, DYNC1I1, MMP23B, USE1, CARHSP1, ZNF281, LY96, MUS81, TEAD4, NIPAL1, GPR137, SGPP1, KIF14, AIRE, C1orf74, NMNAT1, CARNS1, SAR1A, TUT7, ZBTB20, RFPL2, TTC39B, TDRP, SKA1, TBX6, SLC45A2, SLC39A13, RYK, CD14, ASXL1, SLC7A8, LRRCC1, SLC25A30, HDAC5, H3C1, IGFBP7, SECISBP2, SPRY2, PSME1, CYP20A1, EEF1G, EGLN3, RALGAPB, NSDHL, PMAIP1, GNGT1, ALS2CL, SERPINH1, STX8, KCNK1, ABCA6, EAF1, ANKLE2, CAB39L, KRT24, SLC25A19, CCNL2, DUSP28, CYREN, ODF2L, ATP5F1C, LAPTM4B, PPRC1, RFC2, LPCAT1, IFIT3, ATXN7, MYCBP2, CBR3, DPYS, HNRNPLL, GPRIN1, HOXD1, EIF4B, VDR, SLC27A3, CCNA2, AMBP, CMTM6, PDGFA, SMPDL3B, CTSH, ESYT1, EML3, RIGI, MDFIC, SMPDL3A, ABLIM3, GLUD2, DUSP22, PNPLA3, N4BP2, PAM, AKR7A2, ASTN2, CREG1, RPA3, BAG2, INCENP, RNF166, SLC43A2, PEAR1, SNRPA, FKBP5, RASA3, HELZ2, KRTAP1-5, PDZRN3, UPP1, BMP2K, FSD2, NECTIN4, BCL2L14, TIMM8A, MLXIPL, SP7, RPS18, JAK2, ANKDD1B, CDCA4, PIGM, SLC4A8, KL, CD247, AK1, MLEC, EDC3, MELK, PRKX, CYBB, S100B, RSPH1
Column: 41467_2021_22975_MOESM7_ESM.xlsx-4_Genesets_used-Unnamed_152
Caption: the core eTreg cell genes, including BATF, CCND2, CCR8, TNFRSF18, and VDR, (Supplementary Data **4**)  Supplementary Data 4

Genes (290): ILF3, FASTKD4, FOXO3, ITPRIPL2, TMPRSS11D, CD80, RILPL2, TAS2R40, FGD3, RGS3, IGFALS, MAF, PPIL4, GNB4, SPRY2, RHBDL1, NDUFB10, PEAR1, PEX5, DIPK1A, CIBAR1, EMC7, IFIH1, ADGRL1, CARNS1, TFG, ADI1, TAF6, AZGP1, ITGAE, SESN3, RERE, HLCS, ELAC1, PLS3, TENT5A, MEGF8, IL1R2, KANK1, SCAND1, PMCH, TPM3, PFKL, ALX4, MAN2C1, PSRC1, SELENOP, EXOC1, FCGRT, PF4, COMMD10, CAVIN1, RAB8B, IL33R, SFTPB, SLC22A2, PRKCE, SERPINA1, ZNF664, C1QC, GTF2H5, RPS11, FYRD1, TRAPPC3, CELF4, TMED10, IL2RA, GREM1, ZNF345, TDRP, APOBEC3B, SSX2IP, NXF1, TSC22D2, MRS2, PNMT, SLC38A10, HSPA1B, PAG1, FBXO8, FARS2, FADS1, MKNK2, LAG3, FAM162A, ABCA6, ZCCHC14, RAB14, KIAA1549L, COMMD6, EBNA1BP2, ARID5A, AARD, FAM222B, CCNA1, PMAIP1, SETD1B, ZFAND6, RTP1, SPTBN2, CHMP4A, KLHDC1, NOPCHAP1, HDAC3, ADD1, ZNF398, TCTN3, PIP5KL1, LAMP3, MALL, RNF150, IGFBP3, RAP2C, SAMD3, ARF4, MLH1, LMBRD1, DDX5, TSLIG3C, ATP1A4, LTAP1, EEF1D, SLC25A15, TRAF4, CDK6, LRPAP1, SCARB2, SCD, LPAR6, PTGER1, NME6, PTPN9, NUP107, STK24, LRRC59, PLCB3, MRPS18A, TSBP1, EIF4EBP2, ARHGAP11A, DPCD, TNFRSF4, IGF1R, ACTL6A, TSLIG1, SNX6, C11orf86, SYNE1, KIF18A, CDC25A, TMEM165, DNAJB14, METAP1, SHB, FERMT2, GJA1, PVR, CTCF, TBC1D22A, ATP13A3, KIAA1217, LONRF3, LMTK3, WEE1, DNAH11, PPP1R15B, TRAF1, ZFHX2, LEPR, NAA20, IL6ST, KIF4A, LANCL2, CHRNA1, PPP4R3A, NCEH1, EGR2, NENF, RBM41, CABLES2, PAPOLA, CREBL2, YTHDF1, VIM, ROS1, ERF, ZFP36L1, CDC42EP3, RBM10, SNRPD2, CNIH3, IST1, NELFE, SCRN3, LYPLA2, TMOD2, PDHB, TRAPPC14, SDHA, NMT2, EFCAB3, ZMPSTE24, TMEM61, PPOX, ZC2HC1B, HCK, GPR150, CCR5, GPR155, GET3, SPECC1L, OPHN1, CSN3, CASP2, P4HA1, RRP12, GATA3, SFT2D2, ATP6V0A1, PLBD1, YME1L1, DACT3, UBL3, MTA1, HFM1, CFB, ARL3, CYP20A1, SESN1, SPTAN1, KPNA2, CTBP1, RRM1, PAXIP1, F12, PDE7A, MYORG, RHBDD2, ZBED5, ATN1, DRC1, SMYD3, PTPN23, PPM1L, ENPP3, SLAMF1, ZNF492, IQSEC1, DBF4, CAMSAP2, RNF26, ZFP30, ZNF627, COTL1, TEP1, SLC28A2, CHRNA6, PNP, RUNX2, CHIC1, MRPL55, PTPN13, RAB10, GPX3, ATP2A2, ZFAND1, LHFPL4, CDC42EP4, SASS6, WNK1, FBXW9, SAMD9L, ARHGAP18, KRTAP17-1, RAN, LYAR, PSMB4, RYK, NAP1L1, PEX12, ARL4A, TMEM181, ENTPD4, ST14, DUS1L, CAMK4, EPAS1, ADRA1D, NAGA, NOXRED1
Column: 41467_2021_22975_MOESM7_ESM.xlsx-4_Genesets_used-Unnamed_153
Caption: the core eTreg cell genes, including BATF, CCND2, CCR8, TNFRSF18, and VDR, (Supplementary Data **4**)  Supplementary Data 4

Genes (294): TRAM2, BCL3, DYNLT5, TMEM106B, TMEM62, RIPK3, ACVR1C, LEPROT, FBXL14, GNAI3, SERPINB8, KDM4A, TBCB, NECAB2, CBX3, NR4A3, SPG21, TRIM36, COMMD6, GLRX2, SGO2, RALGPS2, FAM151B, ITGB3, NTRK3, TMBIM4, SFI1, PMEPA1, IGF2R, ENTPD2, RNASEH1, XIRP1, SLC44A1, ZNF280B, CHMP4B, CCR5, REP15, CGGBP1, PSMC2, LEFTY1, PDHX, CLDN7, PDK3, BLOC1S2, NAB1, HSD17B11, MGST2, C1QBP, CTSZ, HOMER1, MICAL1, BPHL, RNF141, LPCAT1, S100PBP, RTN4, LRRC8A, GMFG, TUBGCP4, MAP4K3, CDK5R1, HRH4, MARCHF7, PTPRE, LAMP2, FIGNL1, AP3M2, JPT2, SEPTIN7, SPMIP6, ANXA1, CA12, PMM1, TTC13, EMP3, PTPN18, CD99L2, SDF4, EFCAB10, UGDH, OTUB2, DDX25, TUBA1A, GPRC5B, IGF1R, CLCN5, GOPC, STAT5B, RUSC2, SEC24A, NFKBIZ, PRELID2, UCK2, KIF24, HOXA10, SVIL, PLBD1, ELMO3, POLR3K, DNAJC28, WAPL, CKLF, EXO1, FGF23, SSH2, PLS1, NLRX1, SPEG, VASH2, CEACAM1, STYK1, MFSD1, TUB, C2CD2, BCL2L1, UNC5CL, PTPN22, STAT3, SLC27A2, COIL, ME1, CCNE1, NIT2, PRG4, MSN, BEX4, IL12A, DENND11, SLC39A6, THOC7, RAD54L2, TCF20, CHST2, HNRNPF, SCAMP1, CD93, XRCC6, FAM117A, ALDH3A2, TBC1D8, DUSP14, HSD17B6, OSMR, CTH, ITSN2, KLHL2, TONSL, ANXA2, GSTK1, MS4A1, IL11, IL6R, KCNH2, BCS1L, C3, NCKAP1, ARHGEF39, EPCAM, ROPN1B, RBM10, RPS6KB2, CDKN2B, MST1, RAD50, ADSL, UHRF2, ZMYND10, XTBD1, NBPF10, ZNF141, DRP2, HIPK2, RAB4B, KREMEN1, DNAJB6, NTN4, CENPE, TREML2, MTHFD1, GNG10, INTS3, EDA, RNF10, NABP1, NFIX, HMGCLL1, SPTBN1, PPM1D, YES1, INPP1, TIGAR, MTUS1, ATP6V0D2, TRAM1L1, CAPN15, OR10H1, GPR55, PRPF6, VWA5A, KMT2E, RPS3, MAPK8IP2, NCOA3, AGPAT4, PRKRA, TRMT10A, CNP, HPF1, PMVK, CETN2, SUN2, APOBR, MYO3A, MPHOSPH8, H2BC4, MATN2, TBC1D4, NCOA1, ZFP36, CRIM1, UBFD1, BTN3A3, PTCD3, NLRP6, RBM18, ARAP2, HAUS2, FPR2, WASHC2A, KCNQ2, RAB37, SPPL2B, ATMIN, TAF11, MARCKSL1, EMB, SRRD, VPS37C, GBP3, ABCA1, CCM2, TOMM7, GPR137C, C19orf38, TEX15, PBDC1, SLC43A3, UBE2K, MINDY1, RANBP1, RBL2, TACC3, ADH7, ARID1B, HSPD1, HNRNPAB, CPNE8, FGFBP2, LRRFIP2, SRGN, RPAP3, RPS12, PDCD11, STK38, AMTN, KCND2, PAN2, FAM78B, PKD2L2, HP1BP3, ARMCX2, SEPTIN3, PDK1, B3GNT5, TMCC1, NT5DC2, ZNF7, H2AC6, ACTR3B, DUS4L, SPACA4, ATAD3A, PLD4, RRM1, TRMT10C, CHCHD10, TRIO, VSTM2B, SSH1, DKK1, GTF3C6, PARP8, RERE, ITIH5
Column: 41467_2021_22975_MOESM7_ESM.xlsx-4_Genesets_used-Unnamed_154
Caption: the core eTreg cell genes, including BATF, CCND2, CCR8, TNFRSF18, and VDR, (Supplementary Data **4**)  Supplementary Data 4

Genes (289): CRTC3, HCCS, PTH2R, RNF17, GRAMD1A, RCOR3, MT1A, IRF5, DRC9, HILPDA, NFE2L1, F11R, ABAT, PLEK, ZNF280D, DNAJC9, PITPNC1, SLC37A4, STK39, MEDAG, ETS2, GNAI2, MAT1A, ARRB2, FYCO1, C1orf116, CAPN12, IL10, LILRA2, PSMA2, YPEL2, GSTO2, PDAP1, FADS1, HNRNPA2B1, ENTPD3, EFNB1, NOVA2, ARL6IP1, ZCCHC17, EXOSC10, ROCK1, PRAG1, ZSWIM1, TXNIP, TMEM52, CAMK1D, SF3B4, DCAF17, CNIH4, C21orf58, COQ6, PNKD, PIK3AP1, TSPAN2, PNKP, BSPRY, ZBTB5, EIF4EBP2, PIN1, WARS1, FLT3LG, PSRC1, RNF213, ARHGEF3, SEC16B, XRN2, COPS3, TBC1D24, TMEM229B, CBX2, TRAF2, MX1, BYSL, ATE1, EGFR, GCH1, MAP4K3, IL6ST, RAB27A, ABL1, CMTM6, UNC93A, IL18RAP, SEL1L, MFN2, C1GALT1, IPO5, TRPC4AP, EEF2K, GPR108, ATP1A4, SESN1, SH2D1A, ANKRD33B, RSRP1, H4C9, ZBTB20, DDX11, SYNCRIP, RGS16, GNAI1, VRK1, IGFLR1, ENTR1, OSGIN1, CHD7, DHX57, XBP1, MYL11, MORC3, ITGB3, TAX1BP3, BCL7A, KCNC1, CD38, NACAD, KCNQ1, TOMM6, TXNDC11, NIF3L1, ART4, FBLN2, DR1, SMPD1, SLC39A1, TAF5, NR2F6, FHL2, RPL7L1, MARCHF3, ADGRV1, TMEM17, PTGS1, CDKN2C, KIFC3, MCM4, H1-2, PPTC7, NMT1, RPL26L1, ACYP1, ASF1B, LAX1, ATAD2, UBE2T, MECR, TPRG1, SEMA7A, VPS72, BID, STIM2, FEM1C, S1PR4, CRB3, FAM89A, DYNC1I1, SLC38A10, IFNG, EPM2A, RSU1, SHMT2, MAP3K8, ECI2, PLS3, DOT1L, BUD13, GSK3B, ACTR10, TRIM72, LPCAT4, SPART, NHP2, JAK1, TNFRSF4, MRM2, CDC42EP3, SH3BGR, RIT1, CNTNAP1, NCAPG2, EIF2AK4, MCTP2, STK10, RERE, ARL5A, PLOD3, TRRAP, FIBCD1, HADH, SERTAD1, NCEH1, LAT2, ETV5, GRAMD4, LRG1, CYP46A1, ZSCAN12, TTC39C, HOOK2, MRPL20, PIAS3, CYRIA, GLO1, DRG1, KCNJ1, LCT, ACACA, NUDT7, RBM33, TERB2, SLC35F2, TMPRSS11D, RPS6KA1, G3BP2, WDFY2, TXNRD1, RICTOR, ZNF589, IRF8, NFE2L3, ANK3, LAMC3, LHFPL6, GJA1, RAB11FIP2, NIPSNAP1, SUPT16H, STX16, FBLN5, MARF1, DNAAF5, EPAS1, LAP3, GOLPH3L, C9orf78, VIPR2, TMCC3, BICRA, ARL8B, LONP2, GYG1, RERG, COMMD3, HEBP1, LAD1, DYRK1B, THRSP, UPF1, MTR, CCDC32, PLP2, NCKAP1, SLC41A3, EGR2, RPL41, HFE, CNGA1, LAMC1, CCL7, C1R, UBASH3B, PRL, EMC8, SYNE1, RRAS2, MAU2, CPT1A, LAIR1, BCAN, FBXO46, CDKN2D, CD109, PWWP3B, APOL2, NCOA6, GAK, CABCOCO1, MTMR7, MOCOS, MSS51, ARHGAP45, FSCN3, WNK1, PCMTD1, TP53I11, RYR1, CCR4, RSPH3
Column: 41467_2021_22975_MOESM7_ESM.xlsx-4_Genesets_used-Unnamed_155
Caption: the core eTreg cell genes, including BATF, CCND2, CCR8, TNFRSF18, and VDR, (Supplementary Data **4**)  Supplementary Data 4

Genes (293): OSBPL9, AOX1, MAP3K2, NUDT4, OVOL2, TAB2, GOLM1, APOA4, IQGAP2, RCBTB2, SELP, GPR137B, RASA3, FRMD4A, MID1IP1, GNPNAT1, ITM2C, APPBP2, WAS, ZMYND11, MFAP1, TRPM2, LRRC8D, RPAIN, TMPRSS13, GRK4, RCAN1, CREBRF, AKAP12, CACNB2, HS1BP3, NOC4L, MSRB3, GALE, RFC4, LAYN, STK25, RRAGC, CCDC61, REXO5, LPXN, ABHD12, DGLUCY, CLYBL, CRYBG2, SLFN12L, ATAD2, NUDT5, DRG1, DPEP2, DNASE1L2, PIGP, ATP8A1, EOMES, WSB2, ERG28, PPCDC, ANAPC5, PDCD1LG2, ZNF414, ADCY5, SNAPC4, UBAC2, TMEM74B, LAMP1, GSTA4, CABYR, CDV3, PRLR, FASTKD4, RPA3, TMEM14A, SLC4A7, HRG, NR4A1, SETD6, ADIPOQ, VEZF1, ACYP2, EVI2A, DPYSL2, ATAD2B, BRD2, FLT3LG, GATA1, RPL11, RNF151, CLIC1, GALNT2, KYNU, ZBTB1, SPPL2B, IFTAP, THEMIS, LRP10, CDYL2, PSRC1, HGSNAT, SLC41A2, ACAA2, EFNB2, LIMA1, TP53I11, MOV10, ANGEL1, KCNK6, MAP3K7CL, PAQR4, NDUFC1, MDN1, EPHX3, PTPA, ZRANB2, GFOD1, CFAP68, ANGPTL1, RPSA, BASP1, NFIA, LIMS1, ALDH2, SELENOT, PPP1R14C, TMBIM4, TIMP2, RBM42, FIBIN, PFKM, POC1A, FNBP1, STX1A, PNPO, CASP3, PLXNB2, CGRRF1, RALBP1, YAE1, EPN2, USP45, PRDM1, OXTR, CXCL11, ADAMTSL4, LAT, OGFR, EHD1, PSAT1, SCAMP3, TPD52, LAG3, LPIN1, DLG2, CUTA, RBM10, ABHD4, ZNF572, SUSD4, ADAM12, TMEM121, FGF23, WDR43, TOP1MT, PRSS16, FAM117B, PTCD1, EFCAB11, TTBK2, COQ8A, TANC2, ZIK1, RFX5, SLC66A3, HSP90AA1, TOE1, TNFSF14, EBPL, ABCB1, ITPR1, ANK1, TMEM147, IFT57, POPDC1, TNFRSF1B, XAF1, VAMP8, CFP, PPP1R14D, OPN1LW, ZNF438, BTG3, WBP2NL, TMEM100, VTCN1, SURF4, CFAP69, TSPAN17, ECM1, NIN, ZAP70, TXNDC15, SCEL, PTTG1, RHOU, VASN, FNDC11, AXL, HDAC2, MAP3K8, IKZF2, FAM110C, XRCC2, RASGRP3, CYP17A1, EEF1D, CHPT1, USP12, SWI5, HS3ST3B1, UROS, TENT5D, SPATA6, SLC6A13, BEX4, KDM5C, DYNLT5, PRPF38A, NPPC, RNF214, MED17, SSBP1, GFI1, FAABTP, NMI, RPL19, PAG1, TSPAN13, PSMC2, SEMA6A, SGO2, ACOT13, LYST, ZHX1, FLYWCH2, CST6, ITFG1, ZFAND4, SIGIRR, SLC52A3, NF1, EGR1, ABCD1, RAP1GDS1, CYB5R3, IL22, FAM153A, HASPIN, CORO2B, UTP14A, EIF2AK2, SNN, RAD51B, NUP188, CD248, GIMAP8, CREG1, SPINK8, TENT5A, RSPH10B2, ING1, GIT2, SETD4, EXOSC10, SH3TC2, REC8, RPTN, RAB20, AURKB, PEPD, GABPB2, SPINT2, DEPDC1B, CELF1, FES, COA6, VWA7, MTFP1, GIT1, BLVRA, ATP8A2, LAMP3, PGM2, EFNB1, CHP1
Column: 41467_2021_22975_MOESM7_ESM.xlsx-4_Genesets_used-Unnamed_156
Caption: the core eTreg cell genes, including BATF, CCND2, CCR8, TNFRSF18, and VDR, (Supplementary Data **4**)  Supplementary Data 4

Genes (289): THBS1, DHX32, CEP55, DUOXA1, ANK1, LAMC3, BRI3BP, LRRC57, ROS1, PGD, TTYH3, NCMAP, TDRD7, SSPN, GOLGA1, CCNG2, PHACTR2, LMCD1, ACP2, ELOVL5, CD101, PRMT5, BATF2, GART, LYRM4, REM1, NR1D2, MAPK14, TWSG1, EPM2AIP1, IRF3, PKP4, RAB4A, ARL16, PABPC4, SIGLEC5, DHX57, LARGE1, SP4, RBL2, KIZ, SNN, PARP3, CARF, HSD17B6, STAP2, ZHX2, SLC25A20, MMP11, PLIN2, FZD3, TMEM74B, SLC43A3, PRLR, FSHB, SEH1L, SGSM2, THNSL1, TOM1, SYNE2, GSTK1, PPP2R5D, DHODH, SLC27A5, SLC5A7, SEPTIN12, PSPN, ADK, TP53INP1, AHCYL1, RFTN1, RHOC, H1-0, PEX19, CCR4, PTPN14, PLK3, BLNK, RDX, PKNOX1, RABEPK, ATP11B, GUCA1C, IRF8, ADGRD1, COQ4, EVL, ESCO2, SLC71A1, CXCR3, GTF2A1, METTL25B, PPM1M, POLA2, GPA33, ATF6, CSTF2T, RSPH1, ACTR3B, ACTC1, RCN1, TERF1, BAMBI, MOV10, RAD21, COX10, IFNA5, PRDM14, FBXL14, SEPTIN2, PIK3R6, THUMPD1, FCER1G, ANAPC5, PEX2, BCL7A, FKRP, CEBPE, OVOL3, RHBDL2, TADA1, SESN3, TMEM35B, BSCL2, TRIM10, ZC3H12C, SCD, MXD4, BDH1, KIF20A, SYCP3, GREM2, ARMCX4, TIFA, ECM2, HOOK3, PSPH, THBS4, DENR, CCDC86, TANGO6, SDC4, FBXL18, NFXL1, AXIN1, BACH1, TSPYL2, MRPS33, FBXL2, BNIP3L, ULK2, DCST2, ACAP1, THEM4, NAA10, TUBA3C, METTL2B, CBLL1, SLC25A19, DDX46, SWAP70, EHD4, RNF19A, PEA15, ATXN7L3, BEX4, LAMP3, TP53TG5, GFER, ERAP2, EID2, CIAO2B, ZNF786, DNAJA1, PSMD7, ZBTB38, TOR1AIP1, CNOT6L, LCN2, SPEF1, CPSF6, EHBP1, APOA5, PGLYRP2, MBD3, AGER, DNAJC30, DENND2C, OXCT1, ZDHHC16, KLRG2, SYNGAP1, PCYT1A, RNF44, MACROH2A1, PTPN1, DCXR, SNX3, LIMS2, GIT1, RARRES1, CIDEC, SERPINA5, MFSD2A, SREK1, GNPTAB, ARB2A, PRKACB, HLA-E, EFNB1, ASPM, SERPINB10, IGF2BP1, TMEM126A, SNPH, EMC3, DOC2A, TRPM4, OIP5, TRIM21, LGR4, TBC1D1, REEP3, OSCAR, ATG3, VAMP1, ZUP1, SERPINC1, GNS, PXMP4, SEMA6D, FCMR, PCSK1, EFNB2, ATRNL1, SLC16A10, DENND2B, GOT2, DOLPP1, SESN1, PSEN2, F2RL1, DUSP2, PLXDC1, ATP1B3, UMPS, FANCA, HARBI1, LSM4, TRIM22, RRM1, DNAJA2, TMBIM6, PIK3IP1, SLC6A6, FAM3B, ACOT11, EIF2AK3, MAPRE1, TXNDC15, IFITM10, STRIP1, CSNK1E, KLF3, MAP4K5, SHMT1, PAPLN, LPAR6, TTC17, AK2, VAT1, ZNF765, VXN, EIF3G, ITGA4, CTNNA1, HAPLN4, ZNF574, ARAP2, TNF, MRPS18B, EXOC3L4, IGSF11, DCTD, VTA1, LARP1, LGALS3, TCTA, N4BP1
Column: 41467_2021_22975_MOESM7_ESM.xlsx-4_Genesets_used-Unnamed_157
Caption: the core eTreg cell genes, including BATF, CCND2, CCR8, TNFRSF18, and VDR, (Supplementary Data **4**)  Supplementary Data 4

Paper: PMC8113485 (part 14 of 23)
